Paper: PMC7665893
Source: Rummagene, which extracts columns of genes from supplementary tables. Genes are given as human symbols even where the study used another organism, and not in the table's order.

Column: elife-60939-fig6-data1.xlsx-Combined_3celltypes-gene
Caption: FNDC3B, and RBMS1. For individual log fold change (FC) and adjusted p-values, please see **Figure 6—source data 1**  Contains source data for Figure 6B, and Figure 6—figure supplements 1B, 2, 3.Table of differential expressed genes between patients with CAD and individualswithout atherosclerosis, controlled for age, in a combined/separated analysis of HSCs, MPPs, and GMPs population
Genes (879): ABCA2, ABCB10, ABCD3, ABCF1, ABHD16A, ABHD5, ABLIM1, ABRAXAS2, ACADVL, ACAP1, ACCS, ACER3, ACTR2, ACTR3, ADA2, ADAM28, ADAP2, ADPRH, AGAP2, AGFG1, AHSP, AKIRIN2, AKR1A1, AKR1C3, ALAS2, ALG12, ALG2, ALG8, ALKBH3, ANGEL2, ANK1, ANKRD39, ANKRD46, ANKRD9, ANKS6, ANO6, ANP32B, AP1G2, AP1S2, APC, APOC1, APOOL, AQP9, ARB2A, ARF6, ARHGAP18, ARHGAP22, ARHGAP31, ARID4A, ARL5A, ARL6IP4, ARL6IP5, ARMCX4, ARMH3, ASAH1, ASAP1, ASB1, ASCC3, ASGR1, ASL, ATF6, ATN1, ATP2A3, ATP6AP2, ATP6V0A2, ATP6V1B2, ATP6V1D, B2M, B3GNT2, BAZ1A, BCAT2, BCL11B, BCL2A1, BCL2L11, BCL3, BCL7B, BIN1, BIRC3, BIVM, BLOC1S1, BLTP3A, BLVRA, BLVRB, BMPR2, BPGM, BRAT1, BRD9, BTBD3, BTN3A2, C14orf119, C14orf93, C1QTNF3, C21orf91, C5AR1, C6orf120, C9orf72, CA1, CA2, CALCOCO1, CALCOCO2, CALM2, CAMK1, CAPN7, CAPZA1, CARD16, CARMIL2, CASK, CASP1, CASP2, CASP4, CAST, CBLL1, CCDC106, CCDC163, CCDC57, CCL4, CCNB1IP1, CCR1, CCR2, CD14, CD24, CD300E, CD300LF, CD4, CD55, CD68, CD79B, CD86, CD8B, CD9, CD93, CDC42SE1, CDCA7L, CDK7, CDK9, CDKN1A, CEBPB, CEP95, CES1, CFAP20, CFD, CHD8, CHIC2, CHKA, CHMP1B, CHRAC1, CHST12, CHST15, CHUK, CHURC1, CIRBP, CIZ1, CLASRP, CLDN15, CLEC11A, CLEC7A, CLYBL, CMTM4, CNIH4, CNTROB, COQ6, COQ7, COQ8B, CORO1B, COX6C, CPEB2, CPEB4, CPM, CPPED1, CPT1A, CRISPLD1, CROCC, CSNK1E, CSTA, CTSH, CTSS, CTU1, CUL7, CXCL12, CXCR4, CYBB, CYTIP, DAAM1, DAZAP1, DCAF13, DCAF16, DCAF8, DCTD, DDAH2, DDIT4, DENND1A, DENND1C, DENND5A, DHX40, DHX9, DIABLO, DIPK1B, DMTN, DMXL2, DNLZ, DNTTIP2, DOK2, DPH5, DPYD, DTWD2, DXO, DYM, DYSF, ECD, ECI2, EFR3A, EGR1, EHBP1L1, EHD4, EIF1AY, EIF3G, EIF3J, EIF4E2, EIF4EBP2, EIF4G2, EIF5B, ELMO1, ELP6, EMB, EMD, EMSY, ENTREP3, EPB41L3, EPB42, EPDR1, EPHB4, ERI3, ERMP1, ERP44, ESYT1, ETF1, ETFRF1, ETS2, EXOC3, F13A1, FAM120A, FAM193A, FAM193B, FAM204A, FAM219B, FAM222B, FAM89A, FAN1, FBXL17, FBXL5, FBXO34, FBXO44, FBXO5, FCER2, FCGR3A, FCN1, FERMT3, FGD4, FGL2, FHL1, FHOD1, FIRRM, FKBP15, FLT3, FNDC3B, FOCAD, FOSB, FOXK1, FOXRED2, FPR1, FRS2, FRS3, FTO, FTSJ1, FUS, FXYD5, FYB1, GAB2, GABPA, GALT, GBP1, GCC2, GCN1, GEMIN8, GET4, GIMAP4, GIMAP8, GLRX, GLRX5, GLT1D1, GMPR2, GNA15, GNAI3, GOLPH3L, GPCPD1, GPR107, GPR137B, GPR155, GRIK5, GTF2A2, GTPBP3, GYPA, GYPB, H1-10, HAPSTR1, HAT1, HAUS5, HBA1, HBA2, HBB, HBD, HBM, HBS1L, HCK, HEG1, HGS, HLA-C, HLA-DOB, HLA-DRB5, HLA-F, HMOX1, HNMT, HNRNPL, HOXA5, HPF1, HPS1, HPS4, HSBP1, HSD17B8, HSP90B1, HSPA8, HSPH1, HUWE1, HVCN1, IDH1, IDS, IFI30, IFI44L, IFIT3, IFNGR2, IGF2R, IL18R1, IL1RN, IL4R, IL6ST, IMMT, INPP5B, INPP5E, IPCEF1, IRAK1, IRF2, IRF2BP2, ISCA1, ISYNA1, ITGA4, ITGAM, ITM2C, JMJD8, JPT1, JUN, KAT2A, KBTBD11, KBTBD3, KCNA3, KCNE3, KCNH2, KCTD12, KCTD13, KDM1B, KDM3A, KDM7A, KGD4, KHSRP, KIF14, KIF18A, KIF1C, KIF3B, KIF5B, KLC4, KLF3, KLF5, KLHL6, KLRC3, KPTN, L3MBTL2, LACTB, LAIR1, LAMC1, LATS1, LBR, LDAF1, LFNG, LGALS2, LGALS3, LHPP, LILRA5, LILRB1, LILRB4, LIMK2, LMAN2L, LMF2, LPAR6, LPCAT4, LRATD2, LRBA, LRRC42, LRRC8C, LRRK2, LSM7, LSS, LTBP3, LTBP4, LUC7L, LY9, LY96, LYAR, LYST, MACROH2A1, MAFB, MAGED2, MAN2A1, MAN2B1, MAP2K1, MAP3K3, MAP4K2, MAP4K4, MAPK6, MAPK8IP3, MAPKBP1, MARCKS, MARCKSL1, MBIP, MBOAT7, MCM7, MDC1, MECP2, MECR, MED12, MED15, MEF2D, MEFV, MEGF9, MFF, MGLL, MIB1, MICA, MICAL1, MICAL2, MICOS13, MIGA2, MINPP1, MIX23, MKRN1, MMADHC, MNDA, MNT, MOB3A, MOCS2, MON1B, MPEG1, MPI, MPV17, MRPL10, MRPL16, MRPS35, MS4A1, MS4A3, MS4A6A, MS4A7, MSH6, MSL3, MT-ATP8, MT-CO3, MT1X, MTA2, MTHFD1L, MTMR3, MTSS1, MYD88, MYO19, MYO5A, MYOM2, MZF1, N4BP1, NAAA, NARS1, NAT10, NAV1, NCF2, NCKIPSD, NCOA1, NCOA4, NDRG2, NDUFB6, NEDD1, NEK1, NFATC2, NFATC2IP, NFX1, NHP2, NID1, NIPA2, NIPBL, NLGN2, NLRP2, NMU, NOD2, NOP53, NPDC1, NPL, NPM3, NSMAF, NT5DC1, NUMB, NUP37, NYNRIN, OAF, OAS1, ORMDL2, OSBPL11, OSBPL8, OSER1, OSTM1, OTULINL, P2RX1, P3H1, PABIR3, PABPC1L, PAG1, PAIP1, PAK1IP1, PARP6, PARP8, PAXBP1, PBRM1, PCNP, PCNX4, PCYT1A, PDE7A, PDHA1, PDLIM5, PECAM1, PELP1, PEX7, PFKP, PGAP4, PGPEP1, PHC1, PHF19, PHTF2, PI4KA, PIGK, PIKFYVE, PITPNA, PLA2G6, PLAGL1, PLAGL2, PLEKHF2, PLXDC2, POLE, POLR2G, POR, POU2F2, PPA1, PPIL3, PPP1R15A, PPT1, PRDM10, PRDX6, PREPL, PRKAB2, PRNP, PROK2, PROSER1, PRPF8, PRRC2A, PSAP, PSD4, PSMA4, PSMD1, PTBP1, PTBP2, PTEN, PTGES3L, PTK7, PTP4A2, PTP4A3, PTPN6, PTPRC, PYGL, QKI, QPCT, QTGAL, RAB10, RAB11B, RAB13, RAB18, RAB31, RAB7A, RABEP1, RABGEF1, RACK1, RAD50, RAP1B, RASSF1, RASSF3, RASSF4, RBM10, RBM38, RBM4, RBM43, RBM47, RBMS1, RBMX, RCBTB2, REC8, REEP3, RELL1, REPIN1, RESF1, RFNG, RGS1, RGS2, RHAG, RHOA, RHOU, RHPN1, RIOK3, RITA1, RMI2, RMND1, RNF125, RNF13, RNF144B, ROBO3, ROCK2, RP2, RPAIN, RPH3AL, RPL22L1, RPL7L1, RPRD2, RPS15, RPS5, RPS6KA1, RRN3, RTL6, RTN1, RTN2, RUBCNL, RUSF1, S100A11, S100A12, S100A6, S100A8, S100A9, SAMD10, SAR1B, SAT1, SCAF1, SCARB1, SCIMP, SDCBP, SEC22C, SEC24D, SECTM1, SEL1L, SELENBP1, SERAC1, SERPINA1, SERPINB2, SERPINB6, SERPINB9, SERPINF1, SETD7, SGK1, SGMS2, SGPP1, SGSM2, SGTB, SH3BP1, SHANK3, SHQ1, SHTN1, SIPA1L3, SIRAL2, SIRPA, SKA1, SKAP2, SLAMF7, SLC15A3, SLC16A3, SLC17A9, SLC22A15, SLC25A13, SLC25A29, SLC31A2, SLC35A1, SLC36A4, SLC39A13, SLC4A1, SLC61A1, SLC7A1, SLC9A7, SLC9B2, SLX4, SMARCD2, SMCHD1, SMG7, SMIM15, SMURF1, SNAPC3, SNAPIN, SNRNP70, SNX10, SNX2, SNX27, SNX4, SORT1, SP140, SPATA20, SPG21, SPG7, SPMIP4, SPPL2B, SPPL3, SPRY2, SPTBN1, SPTLC1, SREK1IP1, SRGN, SRM, SRSF9, SS18L1, SSBP3, SSR1, ST6GAL1, ST8SIA4, STARD3, STAT1, STK17A, STMN3, STOML2, STT3B, STX11, STX7, SULF2, SUPT6H, TAF3, TAMALIN, TARBP1, TBC1D10B, TBC1D20, TBC1D22A, TBC1D31, TCEA1, TCEA2, TCL1A, TCTA, TENT4B, TESC, TFDP1, TFDP2, TFRC, THBS1, TIAM1, TIE1, TIFA, TJAP1, TLCD4, TLR1, TLR2, TLR4, TLR8, TM7SF2, TMC8, TMCC2, TMCO6, TMEM131L, TMEM144, TMEM156, TMEM167A, TMEM268, TMEM35B, TMEM42, TNFSF10, TNFSF13B, TNRC18, TOP2A, TRAF3IP2, TRIB1, TRIM26, TRIM58, TRIP12, TRIP6, TRMT10A, TRPT1, TSC22D3, TSEN15, TSHZ3, TSLIG1, TSPAN33, TSPYL5, TTLL5, TTPAL, TUBG2, TUT1, TUT7, TWF1, TYMP, TYROBP, UBE2D1, UBE2Q2, UBL3, UCHL1, UFD1, UFM1, ULK1, UNC119B, UNC13D, UNKL, UQCC2, USF3, USP12, USP22, USP25, USP28, USP3, USP8, USP9Y, UTP11, VAMP3, VCAN, VNN2, VPS51, VPS52, VTI1A, VWA8, WARS1, WDPCP, WDR17, WDR37, WDR43, WDR55, WDR6, WDR89, WDR90, XAF1, XRCC1, YEATS4, YIPF4, YWHAB, ZBTB39, ZBTB7B, ZC2HC1A, ZER1, ZFP3, ZFP36L2, ZFPL1, ZFY, ZGRF1, ZHX3, ZKSCAN3, ZMAT2, ZMPSTE24, ZNF135, ZNF160, ZNF174, ZNF263, ZNF317, ZNF337, ZNF346, ZNF350, ZNF469, ZNF621, ZNF662, ZNF77, ZNF875, ZSCAN30

Column: elife-60939-fig6-data1.xlsx-HSC-gene
Genes (45): ACTR2, ADAMTS10, AGER, ALG2, ARMCX4, BCL3, CAPN11, CCDC163, CFD, CHURC1, CLDN7, CYP2S1, DLK1, EIF1AY, FLVCR2, GLT1D1, GYPB, HELZ2, IL18R1, KCNE1, KIAA1549, LRATD2, MICA, MLF1, MYO19, NCAPG, NLN, PHKA1, PIAS2, PKNOX1, PREPL, PROK2, PSMD6, PTBP2, RBMS1, RCAN1, RHAG, RUNDC3B, SLF2, SMARCA1, SORT1, TECPR2, TUBG2, ZNF77, ZNF875

Column: elife-60939-fig6-data1.xlsx-MPP-gene
Genes (750): ABCD3, ABHD5, ABI1, ABI2, ACAD8, ACAD9, ACBD5, ACER3, ACSS1, ACTR3, ADA2, ADD1, ADGRE1, ADK, ADM, ADRA2A, AFMID, AGAP2, AGGF1, AKIRIN2, ALDH18A1, ALDH5A1, ALG12, ALKBH1, ALYREF, AMMECR1L, ANKH, ANKMY1, ANKRD13C, ANKRD44, ANKRD9, ANKS6, ANXA1, APOL3, APPL2, ARFIP1, ARHGAP15, ARHGAP31, ARHGEF39, ARID4A, ARL6IP4, ARL8B, ARMC5, ARMCX3, ARMCX4, ARRDC4, ASAP1, ASB1, ASH1L, ASPM, ATAD2B, ATF1, ATL1, ATN1, ATP13A2, ATP6V1D, ATP7B, B3GNT2, BAZ1A, BAZ2B, BCCIP, BCL7B, BCORL1, BCS1L, BET1L, BIRC3, BLNK, BMPR2, BOLA1, C14orf93, C15orf40, C1orf21, C1orf216, C3orf62, C5orf24, C6orf120, C8orf33, C9orf72, CA11, CACYBP, CALCOCO2, CALM2, CAPN7, CARD19, CASP4, CAST, CAVIN1, CBX2, CBX7, CCDC106, CCDC117, CCDC163, CCDC184, CCDC51, CCNB1IP1, CCNL2, CCNT1, CCR2, CCSAP, CD200R1, CD79B, CD82, CD9, CD93, CDC27, CDC5L, CDC73, CDH4, CDK18, CDPF1, CEACAM4, CEP152, CERT1, CHD1L, CHN2, CHST12, CHUK, CIAO3, CIMAP1B, CIRBP, CLDN7, CLIC2, CLK2, CLPTM1L, CLSPN, CLTA, CNNM3, COBLL1, COG6, COQ6, CR1, CREBBP, CRYGD, CSNK2A1, CSRP1, CTIF, CTR9, CTSL, CUL5, CYB561D1, CYTL1, DAAM1, DAXX, DBF4, DCAKD, DCPH1, DCTD, DCTN4, DDHD1, DECR2, DEGS1, DERL1, DHCR24, DHX32, DHX34, DIABLO, DIRAS1, DLGAP5, DLK1, DMTF1, DMXL2, DNAJC1, DNAJC13, DNAJC30, DNM1, DNM1L, DOCK11, DOCK5, DR1, DUSP10, DUSP3, DYNC2I2, DYNLT3, DYRK2, DYRK4, DZANK1, ECI2, EDF1, EDRF1, EEPD1, EFCC1, EFNA3, EFR3A, EHBP1L1, EHD2, EIF2AK1, EIF3G, EIF5B, ENPP4, ENTREP3, EPB41L3, EPB42, EPDR1, ERAL1, ERMP1, ESCO1, ESF1, ESYT1, ETF1, ETS2, EXOSC7, FAH, FAM114A2, FAM135A, FAM193A, FAM204A, FAM217B, FAM219B, FAM50A, FBXL17, FBXO33, FBXO44, FBXO5, FCGR3A, FCRL1, FEM1C, FGL2, FICD, FKBP15, FNDC3B, FOCAD, FOXK1, FOXRED2, FPGS, FSAF1, FTO, FTSJ3, FXYD5, GAMT, GBP3, GINS3, GIPC3, GK5, GLIPR2, GNAI3, GOLPH3L, GORAB, GPCPD1, GPRASP3, GRB10, GRIK5, GSTM5, GTF2A2, GTF3C1, GTF3C6, GTPBP2, GTPBP4, GUCD1, H2BC21, HAT1, HAUS5, HBS1L, HDAC7, HDLBP, HEG1, HGF, HIF1A, HIVEP3, HLCS, HMGCR, HMOX1, HPF1, HPS1, HPS4, HPS6, HRH2, HSP90AA1, HSPH1, HYDIN, IDE, IDS, IFFO1, IGFBP2, IL17RC, IL1RN, IL6ST, INPP5B, IRAK3, ISCA2, ITGA4, ITPKB, JAK2, JAM3, JMJD1C, JMJD8, JPH4, KAT8, KCMF1, KCNJ12, KCTD13, KCTD20, KDM5A, KDM7A, KGD4, KHSRP, KIAA1143, KIF14, KIF18A, KIF3B, KIF5B, KIF9, KLC4, KLHL18, KLHL8, KMT5A, KPTN, KRABD4, KRAS, KRR1, KYAT3, L3MBTL2, LACTB, LAPTM4A, LARP4, LDAF1, LFNG, LILRB1, LIMK2, LIMS1, LMAN2L, LMF2, LOX, LPAR6, LPGAT1, LPP, LRFN1, LRRC20, LRRC41, LRRC61, LRRC8B, LRRC8C, LRRC8D, LRRK2, LYPD3, LYRM7, LZTS2, MACO1, MAK16, MAL, MAN2A1, MAP2K5, MAP3K20, MAP3K3, MAPKBP1, MARCKSL1, MATK, MCM5, MCTP1, MDC1, MECR, MEF2D, MEGF9, MFAP2, MFF, MGMT, MIA3, MIB1, MICA, MICOS13, MIER3, MIPEP, MKLN1, MKRN1, MLC1, MLH3, MLLT10, MLLT11, MMAA, MMD, MMP28, MOB1B, MON1B, MORN4, MOSPD3, MPI, MPL, MPRIP, MRPL16, MRPL19, MRPL45, MRPL55, MRPS10, MS4A4A, MSH3, MTA2, MTMR10, MTPAP, MUTYH, MYL9, MYO5A, N4BP1, NAA15, NAAA, NARS1, NAT10, NCAPD3, NCAPH2, NCBP1, NCF2, NCKAP1, NCKIPSD, NCOR1, NCSTN, NDUFAF7, NEDD1, NEK1, NEK2, NEMP2, NHLRC1, NHP2, NINJ2, NLGN2, NMB, NME4, NMNAT3, NOB1, NPEPPS, NPHP4, NPM3, NR3C1, NUMB, NUP50, NUPR2, NXF1, NXT1, OASL, OPA1, OSBPL8, OSTM1, OTUD5, P2RX1, PAK4, PALM, PALS1, PAPOLG, PBRM1, PCNX3, PCYT2, PDP1, PEAR1, PELP1, PEPD, PFKM, PGAP2, PGAP4, PHF20L1, PHF8, PHLDB2, PHTF2, PIGK, PIK3CG, PIKFYVE, PIM1, PIP5K1A, PKN3, PLAGL2, PLK3, PML, PNKD, PNPO, POLE, POLR1F, POLR2G, PPARD, PPARGC1B, PPIP5K2, PPP1R15B, PPP1R16A, PRKAB2, PRKAR1B, PRMT9, PROSER1, PRPF40A, PRPF8, PSMA3, PSMA4, PTEN, PTER, PTK7, PTPRE, PUM2, PUS3, PWWP2A, QPRT, QSOX2, RAB13, RAB39B, RABEP1, RAD21, RAD50, RAP1B, RBBP8, RBL2, RBM14, RBM43, RBM47, RBMS1, RBPMS, RC3H1, REEP3, REL, RETREG2, RFC1, RFLNB, RFX1, RFX7, RHOQ, RHOU, RHPN1, RIOK3, RMDN1, RNF114, RNF13, RNF220, RNF24, ROBO3, ROCK2, RPF1, RPH3AL, RPL6, RPS6KA3, RPS6KC1, RRP15, RSL24D1, RTL8C, RTN2, RUSF1, SAR1A, SARNP, SART1, SCRN3, SEC11C, SECISBP2, SEL1L, SELENOT, SEMA3C, SERPINF1, SGO2, SGPP1, SGTB, SHANK3, SHF, SHISA9, SHMT1, SHOC2, SHTN1, SIMC1, SIPA1L1, SIRAL2, SKA1, SLC16A11, SLC22A15, SLC25A36, SLC31A2, SLC35A1, SLC37A2, SLC38A1, SLC38A2, SLC39A13, SLC39A4, SLC4A1, SLX4, SLX9, SMARCA5, SMIM15, SMO, SNAPC3, SNAPIN, SNRPB2, SNX4, SPATA33, SPCS3, SPOPL, SPTAN1, SREK1IP1, SRF, SRM, SRRM1, ST3GAL5, STARD3, STAT3, STIL, STK38, STOML2, STX4, SUB1, SULF2, SUPT20H, SVOPL, SYDE1, SYN1, SYNGR1, SYT15, TACC3, TAF3, TAMALIN, TAOK1, TAX1BP1, TBC1D22A, TBC1D23, TBL2, TCEA1, TCEA2, TCF19, TCL1A, TENT4B, TET2, TET3, TEX261, TFDP1, TGIF2, THAP11, THBS1, THNSL2, THOC2, THOC5, TIAL1, TIAM1, TIMM50, TIMP3, TJAP1, TLCD3A, TLCD4, TM2D1, TMCC1, TMCO6, TMED10, TMEM121B, TMEM138, TMEM167A, TMEM245, TMEM41B, TMEM87B, TMUB1, TMX3, TNFSF10, TNFSF8, TNPO1, TOM1, TOM1L2, TOMM20, TOMM70, TOPBP1, TPR, TPX2, TRAF3IP2, TRAPPC4, TRIM14, TRIM3, TRIM35, TRIM46, TRIM58, TRIP12, TRIT1, TRMT1L, TRNT1, TRPM7, TRPT1, TSC2, TSHZ1, TSPAN33, TSPYL4, TTLL1, TTN, TUBG2, TUBGCP4, TULP3, TUT1, TWF1, UBASH3B, UBE2E3, UBE2K, UBE2Q2, UBE2V2, UBE2W, UBL3, UGT3A2, UHRF2, UIMC1, UNC13D, URB1, USF3, USP1, USP22, USP25, USP28, USP3, USP32, USP34, USP8, USP9Y, UTP11, VAMP1, VAMP4, VKORC1, VPS13C, VPS33B, VPS51, VSIG10L, VWA8, WASHC4, WDFY1, WDR18, WDR33, WDR46, WDR55, WDR5B, WDR6, WDR75, XRN1, XXYLT1, ZBTB39, ZC2HC1A, ZCCHC2, ZCCHC7, ZFC3H1, ZFPL1, ZFY, ZFYVE21, ZKSCAN5, ZMAT2, ZMAT3, ZMIZ2, ZMYM1, ZNF143, ZNF16, ZNF174, ZNF219, ZNF267, ZNF280D, ZNF281, ZNF334, ZNF346, ZNF480, ZNF490, ZNF567, ZNF568, ZNF580, ZNF649, ZNF652, ZNF714, ZNF746, ZNF829, ZNF83, ZNF91, ZNHIT1, ZSCAN30, ZSCAN5A, ZSWIM4, ZYG11B

Column: elife-60939-fig6-data1.xlsx-GMP-gene
Genes (432): ACADVL, ACOT13, ACSL4, ACY3, ACYP1, ADA2, AGA, AGPAT3, AGTRAP, AHNAK, AHSA1, AHSP, ALAS2, AMT, ANAPC16, ANK1, ANKH, ANKRD65, ANPEP, AOAH, APLP2, APOC1, APOL6, APOOL, ARB2A, ARHGEF1, ARSB, ASAH1, ASGR1, ATF7IP, ATG9A, ATP13A2, ATP1B2, ATP6AP2, ATP6V0C, BCL2A1, BCL2L11, BDH2, BIVM, BLVRA, BLVRB, BNIP3, BNIP3L, BORCS7, BRI3, BTN3A2, C1orf122, C1orf198, C2orf42, C5AR1, CA1, CACNA2D3, CAMK1, CAMKK2, CAPN7, CARD16, CASK, CASP1, CASP2, CAST, CBR4, CCNT2, CCR1, CCR2, CD101, CD109, CD247, CD300E, CD300LF, CD33, CD36, CD3D, CD4, CD55, CD58, CD7, CD86, CD93, CDC42, CDKN1A, CEBPB, CENPQ, CES1, CFD, CHMP4A, CHST15, CHST2, CITED2, CKAP4, CLEC4G, CLEC7A, CLK4, CLU, CNEP1R1, CNOT6, COG6, COMMD9, CPM, CPSF1, CRISPLD2, CSF3R, CSNK1G1, CSPP1, CSRP1, CST7, CSTA, CTSD, CTSS, CTSZ, CX3CR1, CXCL12, CXCL16, CYP1B1, CYP2U1, DACH1, DAZAP2, DCAF11, DCTN5, DDX6, DEDD2, DEF8, DLC1, DMTF1, DMTN, DNAAF9, DNAJB14, DNAJB6, DNTT, DOK2, DR1, DTWD2, DYSF, EID1, EMC10, ENTPD1, EPB41L3, EPB42, EPOR, EPSTI1, EVI2B, EXPH5, F5, FAM20B, FAM222B, FAM8A1, FBH1, FBXO46, FCER1G, FCER2, FCHSD2, FCN1, FCRL6, FECH, FES, FGL2, FGR, FHL1, FHL2, FKBP4, FLT3, FLYWCH1, FNDC3B, FOXRED2, FPGT, FTH1, FTL, FURIN, FYB1, G0S2, GBP4, GIMAP1, GIMAP4, GIMAP6, GINS2, GLRX, GLRX5, GNAI3, GNAS, GNLY, GNPDA1, GOLGA8S, GPBAR1, GPSM3, GPT2, GRN, GSDMD, GSTM4, GTF3C1, GTPBP8, GYPB, GYPC, GZMK, HAPSTR1, HBA1, HBA2, HBB, HBEGF, HDGFL3, HECA, HEG1, HELZ2, HLA-C, HLA-DOA, HLA-DOB, HLA-E, HMBS, HPS4, HROB, HSPA1A, HSPBAP1, ICAM4, IDH3A, IFI30, IFI6, IFIH1, IFITM3, IFT25, IGF2R, IGFBP7, IGLL5, IKZF3, IL18R1, IL1RN, IMP4, INPP5D, IPCEF1, ITGAM, ITK, ITM2C, JDP2, JPT1, KCNA5, KCNE3, KCNH2, KDM7A, KIF3B, KIN, KLF13, KLHL36, KPNA4, LAPTM5, LEPROT, LGALS2, LGALS3, LHPP, LILRA3, LILRA4, LILRA6, LMNA, LONRF1, LPAR6, LPCAT3, LRG1, LRP5, LRP8, LSM3, LST1, LTC4S, LY96, LYAR, LYL1, LYZ, MAB21L3, MACROH2A1, MAD2L2, MAFB, MAN2B1, MAP3K3, MAP4K4, MAT2B, MCTP2, MEF2D, MEFV, MEGF9, MGAT4B, MGLL, MGST1, MICAL2, MID1IP1, MIDN, MIMS2, MINPP1, MKNK1, MNDA, MOCS3, MPP1, MRPL14, MRPL20, MRPS28, MS4A6A, MSH6, MSRB1, MT-ATP8, MT-CO2, MT-CO3, MT-ND1, MT-ND2, MT-ND3, MT-ND4, MTF2, MTFMT, MTHFR, MTMR3, MTRF1L, MTSS1, MX1, MX2, MYCBP2, N4BP2, NAB2, NAV1, NCSTN, NDFIP1, NFKBIA, NIBAN1, NMNAT3, NT5DC1, NUDT19, NUDT4, OAF, OAS1, ODR4, OSBP2, P3H1, PABPC1L, PADI4, PARP8, PCTP, PDE7A, PDLIM5, PEA15, PELI1, PFDN5, PFKP, PHLPP1, PIGL, PIGX, PIP5K1B, PISD, PITPNC1, PLEKHM1, PMM2, PNKD, PNPLA4, POLR1G, POLR3F, PRF1, PRR5, PRXL2B, PSAP, PTAFR, PTK7, PXN, RAB11FIP2, RASSF3, RASSF4, RBM38, RCL1, RESF1, RHAG, RNF2, RPL26, RPS25, RTN1, S100A11, S100A12, S100A4, S100A8, S100A9, SAMSN1, SAT1, SCIMP, SDCBP, SECTM1, SERPINA1, SETD2, SGTB, SHCBP1, SIAH2, SIRAL2, SLC16A3, SLC22A15, SLC2A3, SLC48A1, SLC66A2, SLC9A7, SMIM24, SNAPC2, SNX27, SOD2, SPG21, SPINK2, SS18L1, STAT1, STEAP4, STK26, STK38, STRADA, STX11, STXBP2, TADA2B, TATDN1, TCF19, TCF3, TFDP2, TFE3, TGFB1, THBS1, TIFA, TK1, TLE1, TMEM131L, TMEM176B, TMEM71, TMIGD2, TOGARAM1, TRIB1, TRIM58, TRIR, TSHZ3, TYROBP, UBASH3B, UFM1, UROD, USF3, VEGFA, XAF1, ZMAT2, ZNF525, ZNF584, ZNF621, ZWILCH
